Paper: PMC7552535
Source: Rummagene, which extracts columns of genes from supplementary tables. Genes are given as human symbols even where the study used another organism, and not in the table's order.

Column: 12864_2020_Article_7120.nxml--Name
Caption: Primers were designed by Primer-BLAST (http://www.ncbi.nlm.nih.gov/tools/primer-blast/) (Table **2**)  Details of primers used in this studyTMEM254MYH3FABP3FABP4MYH6SLC16A6FGF6UCP3PPARGC/EBPαFAT/CD36GPAT4DGAT1HSLLPLPPARαUXTPCK1-qPCK1-V
Genes (15): DGAT1, SLC16A6, GPAT4, LPL, PPARG, FGF6, LIPE, MYH6, UCP3, TMEM254, MYH3, UXT, FABP3, FABP4, PCK1

Column: 12864_2020_7120_MOESM5_ESM.xlsx-sheet1-Symbol
Caption: the coexpressed mRNAs and muscle-specific mRNAs between buffalo and cattle (Fig. 2). In total, 1**5**  Additional file 5: Table S4. Differentially expressed genes between buffalo and cattle in the longissimus dorsi muscle specific mRNAs
Genes (70): MT-ND2, CHRND, HS3ST5, MYH8, TNNT3, ESRRB, H3C8, FGFR4, CACNA1C, ASB15, HSPB7, EYA4, UCP3, PGPEP1L, IGFN1, ZIC1, TMEM196, B3GALT1, EDA2R, FOXO6, GBX1, SBK2, IBSP, PITX1, NTMT2, CPA5, SNRPE, CBLN4, TNNI1, MYH4, ADCY1, RAPSN, SPACDR, COL11A2, MYL11, ELAVL2, NTF4, RXFP2, AMPD1, UCN, C11orf52, CILP2, SIM1, FGF6, LCN1, ARL14, SCN1A, WNT4, PITX3, SMPX, ABRA, BARX2, CACNA2D2, RTP3, TRIM72, DBX1, TECRL, MYL2, PPP1R27, MYBPHL, CLCN1, ADGRB1, PITX2, LRRC30, GABRA3, MYPN, CTXN3, FRAS1, METTL21C, PPP1R3A

Column: 12864_2020_7120_MOESM4_ESM.xlsx-sheet1-Symbol
Caption: (Fig. 2). In total, 1566 differentially expressed (DE) coexpressed mRNAs were ultimately identified, with 11**4**  Additional file 4: Table S3. Differentially expressed genes between buffalo and cattle in coexpressed mRNAs
Genes (1540): NRIP2, NKD2, NUDT8, FOXO6, RPL34, HSCB, OSTC, MYH6, LAPTM5, EIF3M, SH3RF2, DUSP10, CRKL, TPI1, CLN6, ADIPOQ, PCOLCE2, LTBP2, LZTS2, IGFLR1, HIGD1B, ATP23, IMMT, ERP44, LRP11, KITLG, RRAD, COMP, RARA, SELP, RNF135, TMEM237, MTMR11, CHN1, C1QTNF7, CCL2, PAK1, ULK2, IFT25, AKAP6, OLFML2A, CORO1B, PECR, C6orf132, CSF1R, SSR2, FGF1, RFLNA, TK2, TCP11L2, SPATA20, XIRP2, IRF8, ARPC1B, PRSS53, POMT2, CHRNE, AKIRIN2, SFXN1, TBX18, MYOM3, TLR3, RYR3, CD300LG, RCAN2, MEGF9, OTULINL, MANBAL, SPX, CIRSR, DORIP1, CCDC6, EEF1B2, RDH16, SELENOO, UCN, ALB, MKX, TMEM35A, SPON2, PI16, CEP20, CRLF1, BBS4, EMCN, IFITM3, EYA4, ANXA1, NMI, TICAM2, CHCHD1, ROMO1, HSPE1, VPS37C, ABCA5, NBN, CHMP4B, SMOC2, MYH3, MPI, GAPDH, TNFRSF1B, DUSP26, FKBP5, MMP2, CD63, CCL16, PDZK1, ZNF454, TTYH2, GPR160, KLF4, SLC37A4, CDH7, DCPS, MYOF, BAG1, PLA2G7, PLVAP, PAPSS2, ATL3, GTF3A, REEP3, CCL21, RECK, NKG7, SNTB1, SAMD12, FZD6, HYPK, CIDEC, PFKFB4, RAC2, CSF3, CDC7, UBQLN1, VSTM4, ACTC1, CD3G, NR4A3, PAQR8, THEM4, NCEH1, GUCY1B1, FRAS1, CREM, TAGLN, SERPINA10, NDUFA13, AGTRAP, MYLK2, ATP6V1D, LCP1, CALM1, MARCKS, IRF1, PRKCD, ESAM, STAP2, OSGIN2, CDH2, IFT122, UBL5, MRPL49, SLC25A36, FHL2, GARIN5A, RNPEP, SELPLG, SMTN, WNT4, LINGO1, ARHGAP44, SLC66A3, ST3GAL5, MXRA8, AXL, SHF, RELA, HACL1, C1S, MT3, PGCKA1, ARRDC2, CCND2, CDH4, TAP1, CYBB, PGK1, ADAM9, H1-2, CMTM3, WWP1, CD248, ACYP2, TSKU, SNX10, DYNC1LI1, IL33, PSMB9, PLEK, IGFN1, ACSM1, ASB5, HOXA7, HMGCLL1, RAD9B, ZCCHC13, PLEKHF1, SGCE, DLL4, MFNG, TNS3, LYPLAL1, MYOZ2, LHFPL6, PSMD5, CDAN1, TLE4, LPAR1, NHLRC1, P4HA1, ADH4, TSPAN15, SRGN, PIGM, LRIG3, CPD, NKAIN1, RMP64, RGMA, SDC3, EXOC6, TMEM176A, SYT4, L2HGDH, C12orf71, STRIP2, ADGRE5, MAPDA, KCNMB1, PGM1, CORO1A, NDUFS3, PTGS1, TNNI1, ARRB1, TMT1B, GPAM, CTPS2, RAB34, FXYD1, SLC35E3, SSR1, PUDP, LMO2, P3H2, RHOJ, RSU1, CA4, IRAG2, ZMYND19, PROX1, FNDC4, METTL21C, PNMA1, ATP5MC3, MOB3B, RHBDD2, TTLL4, BIRC5, ATP2A1, PSME1, SNAPC5, ZNF774, PDLIM7, KIF27, PPTC7, LSM10, SLC39A10, SCD5, FAM174B, CRYL1, LCAT, PLCL2, TMEM70, SLC25A1, ZNF706, GHR, COL18A1, NET1, COA8, CLMP, PNPLA7, PARP3, TMEM141, KIAA0408, SRSF12, LUM, MCM10, DMAC1, HLX, RMDN1, SPART, FMO5, OSMR, DMAC2L, PSAP, TMEM259, SPPL3, SRXN1, IGFBP7, SMARCB1, ZBTB16, ENDOU, STBD1, LASP1, LTBP3, CRY2, PPP1R1A, IRS1, WDR89, DUSP6, VEGFD, ZFP36L1, RPS26, NDUFS7, VSIG2, PDE1B, GPR174, H2AC25, PTPN6, GNPTAB, GBA2, LSP1, SLC29A2, ABHD3, HBEGF, SULF2, OXSM, RBP4, CD52, CRYAB, TXNDC9, SPOCK2, TGS1, MYH7B, NHLRC3, PTK2B, TF, PLIN1, PRR5, IDH3A, SWSAP1, SELL, LIX1, ACKR4, MAF, ZBTB17, FILIP1, CHRDL1, LGALS3BP, ZNF45, GALNT18, ALDH1A1, ICAM1, PLIN5, AP3M2, ST6GAL1, CAST, SERPINE2, BANP, HACD2, LGALS3, CHURC1, BNIP3L, SMPX, COL4A1, RALGDS, CETN2, UBA7, CLCF1, HCK, PPP1R1B, LMOD3, ACTB, C1QB, GRAMD2B, ACTN3, TMEM33, UCK2, SLC20A2, NT5C3B, GBGT1, IRAK3, ZWILCH, C5AR2, BTBD10, SFRP5, IL1B, DNAJA4, CCDC88C, CHCHD10, IRF9, PALMD, RPL38, MCAM, DHRS12, PER1, DKK3, CD53, PARM1, TST, IMPA2, MRPL48, HOXC8, MRTFA, TICAM1, TES, ACTG2, CXCR4, PRIM2, CDKN2C, LOXL2, UBTD1, POMGNT1, ARHGAP1, B3GALT4, PARP14, ELP3, ZEB2, HMMR, TMEM64, RAB5A, HOXC9, TENT5A, TUBA1B, HOXC10, TMEM120A, PLIN2, FADS3, SMPDL3A, RND2, RPS4X, ANXA2, MCAT, SLC9A5, ZNHIT6, CEACAM1, KCNC1, CCNB1IP1, SLC6A4, VASH2, SINHCAF, GABARAP, NKPD1, PPP1R12B, B2M, MGLL, WDR37, ATXN10, AMPD3, POLR2I, MYL9, SCML1, DHRS11, RPA2, APOE, S100A11, IFIT3, FBN1, RBPMS, CSF1, P2RY6, XTBD1, NDUFA1, SPR, ADAMTS3, TXNL4A, ATXN7L1, GPNMB, P2RY1, PDIA3, RGS1, TSEN2, FGG, ENO3, KXD1, ARMCX2, NCSTN, RPS6KA6, VNN2, POPDC2, TMEM50A, PPP1R14C, RBM20, GJA5, C18orf21, BOC, ENHO, CHRAC1, TKT, SLC7A8, RASL11B, ORAI3, CLEC12A, PCBD1, ADAMTS5, TGM2, SYNE3, PLCXD2, METAP1D, SLC25A6, PITX3, POGLUT3, MUSK, ZNF750, NDUFAF2, SIX2, RFFL, FGB, ZNF385A, VPS25, MANSC1, PCP4L1, OLFML1, CITED2, PLS1, ADIPOR2, FSTL1, ZNF713, TAPBPL, PURG, STK38L, PTGDR, GUCD1, MTURN, PXMP2, AGPAT2, COX6C, PDE4C, CYP26B1, ACVR1, CALHM2, PLCD1, CALM2, TMEM44, PPA1, PANK2, SHFL, CD151, GRK4, C4orf46, PLXDC2, CAMK2A, CD3D, ISM1, PCSK6, RETSAT, DNAJA2, C3, PEX11G, CTBP2, OR51D1, PRKACB, COMMD1, P2RX6, VSIG4, ABAT, GIPC2, FOXP1, DVL1, CD59, CANX, TAP2, ECM1, SPACDR, UQCC6, IL2RA, DUSP1, NUAK1, MAP7D3, CILP, MASP1, AAMDC, SLCO2A1, AGT, CZIB, DYNLT1, GLYAT, TMEM143, MYL12A, CTSW, CRIPT, STAMBPL1, IRAK4, ITGAV, HPS6, CTHRC1, BCOR, TNFAIP3, MFAP5, KLHL21, DDOST, NT5M, ZBTB44, OPTN, CREB3L1, XPNPEP3, GJA4, HOXB2, RANBP17, YPEL5, NEK6, TTC23, APOC4, GSR, RGN, PSMB8, ADAM19, SH3BGRL2, ALG2, F5, ARHGEF28, MEST, ILRUN, MT-ND1, HNRNPA1, CCDC43, CDO1, STX8, LNX2, ANGPT1, ZBED6, KIF2A, ABLIM1, CCNE1, TPM1, EPOR, PRKCB, AMOTL1, KANK2, YBEY, NRIP1, PHKB, DDAH1, LDB2, WDR76, MCUR1, NRDC, TMEM178A, FHL3, TTC39C, IFIT5, OTOR, PTPDC1, DENND6A, FLT1, TMEM65, PPP1R14A, BKGD, CSRP1, SEC14L5, DNAJC7, FAM107A, SERGEF, ADIG, RORC, DUSP12, ARHGDIB, MGARP, GSTP1, THEM6, ECM2, KANSL1L, APOB, NELFA, PC, NMD3, COLQ, RUSC2, GRIA3, HK2, PODN, MEOX1, MYBPC2, LYSMD2, LRP1, CCL14, SYS1, HLA-DMA, B4GALT4, GNMT, MTO1, ALDOA, ANPEP, ITGA2B, MRPL9, HR, COL8A1, SORBS3, CYB5A, LYN, LDHB, CD58, OSBPL10, P2RX4, RPS20, PODXL, CHKA, TMOD4, PPARD, ERAP2, SNRPD2, COX17, UBALD1, RUFY3, SERPINB6, PSMG1, SFRP4, TNFAIP2, CCNL2, DSTN, RHEB, RNASE4, UBA52, NDUFB7, XPO4, EDNRA, DNLZ, SMG1, PDE8A, DOCK9, TNMD, APLF, TGFBI, GEMIN8, REM1, SHISA4, DPM1, MSR1, HABP4, SPRING1, ARL8A, PPP1R3A, EPHX1, RANGRF, PDP2, MYL2, ELN, PDE8B, SHISA2, PFN2, RPL37, KLHL3, CATSPERD, EEF1AKMT1, SPI1, CD5L, CHI3L1, PIP4K2A, BMP7, ECE1, GREB1, VOPP1, ADGRL4, PLAUR, SDCBP, HHEX, SLC25A34, SLC16A6, RNASE6, MED9, TMSB4Y, EPB41L3, EMP3, MRPL53, SPRYD3, NKIRAS1, PMVK, PGRMC1, MRC1, REEP2, MT-ND2, CYP4V2, COQ9, CSRP2, MGAT1, CAT, DAXX, FBLN1, PRELP, GALNT10, PANX1, ITIH5, CASP4, TIMP2, TAX1BP3, CDK20, CYP2R1, FLNA, LRRN1, CCN5, WDR59, SLC68A1, ANKH, HOXD9, GNAI1, PDLIM1, UACA, MGAT2, CHODL, INHA, RPL26L1, DCN, SKP1, CDCA7L, MNMIP1, PPP1R3C, COQ5, CEP120, CRELD1, MYH1, VMP1, LIMK1, ADGRD1, ICAM2, FNDC1, SEMA3F, SLC25A30, G6PC1, AOC1, HMCN2, ASB1, PIH1D2, ABRA, CD34, TOMM34, OAF, PON1, TOMM7, SAC3D1, PRXL2B, CTSV, NINJ1, UQCRQ, ARPC4, RPL15, PFDN4, PSAT1, PLA2R1, PSTPIP2, ANGPTL2, ACSS2, PAM, CLEC3B, SOD3, BTF3L4, EFEMP1, ABTB3, TFB1M, CDK18, COLGALT2, ZNF507, GDA, ECRG4, ARHGAP17, MCRIP1, STARD5, CASQ2, ZNF664, SUMO1, ANKRD2, SPP2, CACNA2D1, CCDC32, VPS13C, ACSF2, ID2, CAP1, ANKRD9, JAM2, ZNF362, RAB3IL1, ACP1, CERCAM, RAMP1, TIMELESS, HMGCS2, MED27, ARF5, CES1, ANKRD1, C3AR1, DPT, ADAM33, GOLT1B, GADL1, HSF2, WARS1, PDE1C, PGAM2, PHOSPHO1, ARFRP1, SLC29A1, BAHD1, ANXA4, ALKBH5, MXRA5, SPATA31F3, FAM162A, UQCRC1, SLC12A6, FABP3, ACOT7, PKM, OAT, ZNF827, SMIM11, STX6, CBLN4, LYVE1, NES, FANCC, DAD1, CDH3, TIMM8B, MAN1C1, ECI1, CD200, STOM, CCDC28B, CCR5, FMNL1, PDPN, APOBEC2, WDR73, CHRNA3, PPP2R2C, DGAT2, DNAH11, PAMR1, HRAS, FABP4, ACTN1, RFX2, ABHD18, NUDT19, RALB, EGR1, HEPH, ITGA8, FBXO44, ITGAL, CAVIN3, TTC8, TSEN15, DHDH, RGS2, NCAM1, ERLIN2, DDX25, GPI, LTB, AHCY, GSTM3, TRAF5, FOSB, RNF181, AVPI1, TUBB3, PMF1, PCDH1, RPL28, CYP2B6, NTRK2, FAM171A1, TMEM266, HAUS5, GAS7, CSDC2, IFI35, PFKFB3, LCK, CYGB, RNF7, NT5DC1, UBE2T, IRAG1, LRRC20, GORASP1, SMS, PIGH, PARP11, ADSS1, CTSH, ZNF385B, GBX1, IDO1, MX2, RHNO1, COL11A2, WLS, METTL24, TMEM43, PRUNE2, PRUNE1, PICK1, EDEM2, PTGDS, FAR2, CCNB3, SWI5, BATF2, HDAC11, UCHL1, MPZL1, C1QTNF1, FAM174A, C15orf61, PPP1CA, AGMO, SMTNL2, MARVELD1, ACTA2, SFRP2, SHROOM3, FIGNL1, BAIAP3, VAMP8, ZDHHC13, C9orf50, SLIT3, GSAP, TBC1D5, CMPK2, SLC40A1, THRB, IGFBP6, NT5DC2, PDGFD, SOX6, FOS, SELENON, UBLCP1, TMEM254, SGSM3, MFGE8, SLC33A1, MAD2L1, KANSL1, TXNL1, ARHGAP25, APOA5, IGF2R, PDCD5, PM20D1, ACKR3, ST8SIA2, ARL2BP, CFAP126, MYL6B, MGST3, PLBD1, PMEPA1, CFAP97, CA2, COL5A3, CINP, DNPH1, DYNC2LI1, RASSF5, MAGED1, HSD3B7, NOD1, SMARCE1, JUNB, BICC1, ASIP, TUBB2A, PGPEP1, STXBP6, MYLK3, RPL24, SCN2B, HENMT1, SLC17A5, NDUFV1, SMOC1, DHCR24, MYOZ3, WDR45, WDR36, CSRP3, NPNT, PLOD1, NCOR2, UCP2, BACH2, SERPINE1, TTI2, STRADA, FUCA2, NCALD, ACSM5, CD109, ADIRF, THTPA, MAP3K8, IL10RA, CYP1A2, TMEM97, GPX3, PPP3CA, MMD, IGF2BP2, CDKL1, THBD, PDXK, PNPLA2, ZBTB47, APOLD1, PCK1, MGST1, SRPK3, TAPT1, BCAM, RASL12, CD3E, A2M, FBP1, CXCL14, TSPAN4, RAD1, CD86, BMP5, ZNF550, SV2B, TMEM98, HSPB7, EIF2AK2, SLC25A3, IFI44, SERPING1, CD74, RASSF2, GPHRA, LSM6, VCAN, ADA, PLAC9, COL5A2, IFNAR2, FCER1G, CLIC1, EPM2A, SPATS2L, TNNI2, SUMO2, EGFLAM, PTAFR, CD80, DND1, SLC12A7, FBLN7, BUD23, PAQR3, LRRC3B, MANBA, IFT22, ACOT4, APOH, MRPS6, ZSWIM7, C2orf76, SKA2, PTGES3L-AARSD1, DUSP11, MINDY4, EPHX2, TNXB, TMEM117, CCN1, THBS1, LDHA, RFLNB, CCDC85C, MT-ND3, MRPL55, QSOX1, NONO, RPS17, PREX1, ADCY1, CCNG2, CMKLR1, GYPC, MYH9, NOA1, EYA2, RAB31, MRPL18, CIB2, COTL1, PLS3, TMEM51, BIN1, FBP2, CD48, P3H4, ARVCF, B4GAT1, GNAZ, RIPK1, ITGB1, VAT1, ODAD4, ACAD11, KIF23, MED25, NEK7, QPCT, SKAP1, SSR3, C1R, COX5A, UNC119, PYURF, HES1, PLPP1, CCL22, SAP30L, HRH2, MAVS, PPIC, HSPD1, LOXL1, MT-CO3, OR51E1, HSD17B8, MYBPHL, PNO1, PTGS2, LIPA, ESYT1, PRDX5, NASP, LRRC42, C8G, C5orf63, EIF4EBP2, UTP11, MYPN, VWF, SLC16A3, FAM114A1, GSTK1, THBS4, C2CD3, DBNDD2, EFCAB14, SLC39A1, GOT1, PFDN6, PGP, PGAP3, TCN2, ALAD, REP15, CPT1B, FOXN2, PDGFRA, TMEM177, METTL17, FBXL12, HID1, ATP6V1H, POP5, ACSM3, MYRIP, PPARGC1A, RPL18A, AFMID, AUH, CFI, SASS6, TMEM47, NT5C2, CMYA5, FIG4, MYCT1, C2, CRABP2, CKB, RP9, C1QA, IL13RA1, PRKX, PON2, H2BC5, ASCC1, ZNF583, TRPM7, CCR9, COL12A1, CD44, IRX3, NUP98, TSPAN17, XRCC4, ACP5, SNAPC3, WIPF1, IMMP2L, IGFBP4, TMEM17, TIMD4, PDK4, SLC4A4, RITA1, TYW2, KERA, C1QC, CSDE1, TMEM41A, NPC2, NGFR, OGFRL1, ATG10, SNRNP70, EXTL1, PLPP3, TNC, EMX2, NQO2, PRSS23, POLD2, LLPH, PSME3IP1, DPYSL3, CYBA, COX7A1, DLD, FOXO1, RPP30, LRPAP1, ZNF106, TACO1, HSPA6, MRAS, PRKAG3, GADD45A, DCUN1D2, TYW3, SWAP70, GC, RAMP3, ALDH7A1, UHMK1, DCLRE1A, VIT, ANKRD23, PIN4, PCDHGC5, ITM2B, KLF6, KLK7, RNFT1, MYLK, CALHM5, TPPP2, FAM193B, CLCN7, NDUFS8, ARMC6, CPEB4, FHOD3, PEX5L, GHDC, GTPBP8, MRC2, MCUB, CD276, SRPX, UNC93B1, ADAMTSL4, CEP83, MAF1, RPS11, NSMF, LY6E, RARRES1, RPL11, SCN3B, CYBC1, DENND3, BCAS1, CADM3, F13A1, VNN1, NUDT7, TC2N, NEURL1, PTPN3, CCDC152, CD99, STK40, LGMN, TRARG1, SLAMF7, TMEM209, NDRG4, RABEPK, SLC16A7, CRCP, GPT, FBLN2, TPST2, ZNF70, SERPINC1, PTPRC, TWF1, EXOG, PADI2, MZT1, ZNF385C, CRISPLD2, MT-CO1, TMEM192, BDH1, MAOB, UBE2D1, PDZD11, PDHB, EVL, MYH10, CDC14B, ITIH2, AIF1, SH3BP4, RETREG1, GPC4, GRN, NOL10, MFAP2, GDF11, MVK, FASTKD3, CDK19, SAMHD1, ZNF599, MYF5, ERGIC3, GINM1, RNF157, MOB3A, KLHL27, CAPG, NTNG2, HOXC6, BGN, CC2D1B, BCHE, DGKD, PCDH7, NINJ2, ACSS1, ARHGAP22, LIPE, RPL36, GNAL, TRIM21, OLFM1, GPT2, MAOA, TPPP, TMEM35B, SPSB1, MYH11, ABHD6, HDHD3, PHKA1, RND1, IDH1, RASGRP2, PLEKHG4, IGF2, PARVG, KYAT3, TMEM131L, DBT, VRK2, TRAFD1, BTF3, LGALS4, GMFG, RASA3, RPUSD3, CP, AEBP1, MYL11, CCN2, LRWD1, KGD4, LY96, SEL1L3, KCNC4, PPT1, SLC25A43, DDC, KLHL28, JUP, GPM6B, RGS16, ANXA5, FXYD6, MYL6, GATM, RPS15, IL15, UQCC5, C8orf33, EEF1G, PTGFRN, URM1, CDON, RASL11A, IRAK1BP1, SIL1, S100A2, GEM, CHRNA1, RMND5A, TMEM52, APCS, H3C8, ACBD7, UBE2L6, MTRFR, CDH11
